Paper: PMC12011465
Source: Rummagene, which extracts columns of genes from supplementary tables. Genes are given as human symbols even where the study used another organism, and not in the table's order.

Column: 2795127.f1.docx-0-Primer
Genes (5): ATG5, HSPA5, ATF4, DDIT3, MTOR
